Paper: PMC7730811 (part 1 of 2)
Gene lists read by software from the paper's tables and supplementary files (Rummagene). Names were converted to human gene symbols, whatever the organism studied; row order is not kept.

Column: 13148_2020_Article_983.nxml--name2
Caption: colon with an adjusted p value (q value) of < 0.05 (p value < 0.000**4**)  Top 30 differentially methylated single CpG sites (DMSs) between NEC and non-NEC ileumCLEC4FVCAM1RNVU1-17EEF1A1ZBED5-AS1KIF2BMBL2MIR548H4SLC1A3ELOVL7LOC100506497NUP160EDNRASLC35D1PRKCEKLRAD51BPABPC3LINC02332CLEC4GRTN4SMIM15-AS1EMBP1COMMD10BAK1ROBO1
Genes (19): BAK1 CLEC4F CLEC4G COMMD10 EDNRA EEF1A1 ELOVL7 KIF2B KL MBL2 NUP160 PABPC3 PRKCE RAD51B ROBO1 RTN4 SLC1A3 SLC35D1 VCAM1

Column: 13148_2020_983_MOESM1_ESM.xlsx-Table_S2E_Overlap_Colon_Ileum-Unnamed_4
Caption: capture microdissection of intestinal epithelial cells in each case. These consisted of n = **1**  Additional file 1. Supplementary Data Tables
Genes (184): ABI3BP ACSM4 ADD3 AGXT2 AHSP AIFM2 AKR7A2 ANKDD1A ANKRD40CL ANKUB1 APOBEC2 ARHGEF38 ATF4 ATG7 B2M B4GAT1 BBC3 BIRC3 BNIP5 BRI3BP BUB1B-PAK6 C5 C7orf25 CALR CCDC163 CD2AP CD300LF CDC50B CDH8 CDK5RAP3 CFAP184 CGN CHTOP CNOT7 COX7C CPPED1 CRTC1 CSTF2T CXCL3 CYCS CYP4V2 DBI DCTD DCTN1 DEFB116 ELAPOR1 ELL ESRP2 EVI2A EVI5 EXTL1 FAM13A FAM53B FGF11 FMN2 FOXA2 FUT3 FZD7 GLYCTK GP5 GPR150 GUCY2D HCST HEPACAM2 HIF3A HNF4A HOXA9 HOXB2 HSPA8 HYPK ICE1 IFITM1 IFNA17 IL2RA IQCE JCHAIN KCNAB3 KHNYN KLHL25 KPNA4 KRTAP13-2 LAMC2 LEKR1 LGALSL LIMS1 LMBR1L LRTM2 LRTOMT MANSC1 MAPK10 MAU2 MCEMP1 MLEC MMP20 MON1A MRPS28 MT1F MYO1H MYPN NAA15 NAALADL2 NEK11 NFATC3 NHERF4 NINJ2 NIPAL2 NOP14 NR5A2 NTM NUP35 OLFM4 OR13C4 OR1L3 OR52J3 OR5H2 OSGIN1 OVCH2 PBOV1 PDLIM4 PERP PHACTR2 POLB PON3 PPP1R15B PPP3CA PRCD PRPF39 PSMD5 PSPH PTPN12 R3HDM2 RANGRF RDH5 REG3A REP15 RGS1 RHOG RMDN2 RPLP0 RPP30 RYR2 SBK1 SCGB3A1 SCUBE2 SDR16C5 SEL1L SETD9 SGSH SIGIRR SLC25A46 SLC25A52 SLC28A3 SLC31A2 SLC35G4 SLC9C1 SMIM33 SNX1 SPATA2 SPICE1 SPINK1 STXBP2 SYVN1 TADA2B TAFA4 TARS1 TBC1D30 TBX19 THRSP TK1 TM9SF3 TMEM141 TMEM14B TMEM225 TNS4 TRAK2 TUBB4B UBE2W UBR2 VPS37A WIPI1 XKR3 ZFAND1 ZNF678 ZYX

Column: 13148_2020_983_MOESM1_ESM.xlsx-Table_S2E_Overlap_Colon_Ileum-Unnamed_5
Caption: capture microdissection of intestinal epithelial cells in each case. These consisted of n = **1**  Additional file 1. Supplementary Data Tables
Genes (184): ABI3BP ACSM4 ADD3 AGXT2 AHSP AIFM2 AKR7A2 ANKDD1A ANKRD40CL ANKUB1 APOBEC2 ARHGEF38 ATF4 ATG7 B2M B4GAT1 BBC3 BIRC3 BNIP5 BRI3BP C5 C7orf25 CALR CCDC163 CD2AP CD300LF CDC50B CDH8 CDK5RAP3 CFAP184 CGN CHTOP CNOT7 COX7C CPPED1 CRTC1 CSTF2T CXCL3 CYCS CYP4V2 DBI DCTD DCTN1 DEFB116 ELAPOR1 ELL ESRP2 EVI2A EVI5 EXTL1 FAM13A FAM53B FGF11 FMN2 FOXA2 FUT3 FZD7 GLYCTK GP5 GPR150 GUCY2D HCST HEPACAM2 HIF3A HNF4A HOXA9 HOXB2 HSPA8 HYPK ICE1 IFITM1 IFNA17 IL2RA IQCE JCHAIN KCNAB3 KHNYN KLHL25 KPNA4 KRTAP13-2 LAMC2 LEKR1 LGALSL LIMS1 LMBR1L LRRC51 LRTM2 LRTOMT MANSC1 MAPK10 MAU2 MCEMP1 MLEC MMP20 MON1A MRPS28 MT1F MYO1H MYPN NAA15 NAALADL2 NEK11 NFATC3 NHERF4 NINJ2 NIPAL2 NOP14 NR5A2 NTM NUP35 OLFM4 OR13C4 OR1L3 OR52J3 OR5H2 OSGIN1 OVCH2 PBOV1 PDLIM4 PERP PHACTR2 POLB PON3 PPP1R15B PPP3CA PRCD PRPF39 PSMD5 PSPH PTPN12 R3HDM2 RANGRF RDH5 REG3A REP15 RGS1 RHOG RMDN2 RPLP0 RPP30 RYR2 SBK1 SCGB3A1 SCUBE2 SDR16C5 SEL1L SETD9 SGSH SIGIRR SLC25A46 SLC25A52 SLC28A3 SLC31A2 SLC35G4 SLC9C1 SMIM33 SNX1 SPATA2 SPICE1 SPINK1 STXBP2 SYVN1 TADA2B TAFA4 TARS1 TBC1D30 TBX19 THRSP TK1 TM9SF3 TMEM141 TMEM14B TMEM225 TNS4 TRAK2 TUBB4B UBE2W UBR2 VPS37A WIPI1 XKR3 ZFAND1 ZNF678 ZYX

Column: 13148_2020_983_MOESM1_ESM.xlsx-Table_S3C_HNF4A_Target_Genes-Table_S3C_HNF4A_Target_Genes_Average_Colon
Caption: capture microdissection of intestinal epithelial cells in each case. These consisted of n = **1**  Additional file 1. Supplementary Data Tables
Genes (225): A1CF ABCE1 ABHD10 ACOT13 ACOX2 ACY1 ADCY10 ADH1B AFG2B AGXT2 AIMP1 AK2 APOE ARMC6 ASGR2 ATF7 ATG4C ATOX1 AXIN2 BAG4 BET1 BMI1 BRIP1 BSDC1 C1S C2orf42 CAMK2D CAP1 CAPZA2 CATSPER1 CCNA2 CCNG1 CD46 CDCA7L CDK12 CDK5RAP3 CENPO CEP83 CFAP68 CHCHD2 CHI3L1 CHIC2 CHST9 CLPX CNOT11 CNOT9 COPZ1 COX11 CRIPT CROT CRYZL1 CSTF2T CUTC CYP1B1 CYP27A1 DCAF11 DCAF8 DCTN5 DHX38 DLST DPH5 DSC2 DTWD1 E2F4 EED ELL EPCAM EPM2AIP1 EREG F11 F12 FAIM2 FCAMR FGA FGF7 FIG4 FMN2 FUT3 FZD3 GAB1 GABPA GNL3 GPR160 GSPT1 GSTA5 GSTK1 GTF2B GUCY2C GYS2 HGD HHLA2 HIF1A HNF4A HSPA8 IFNGR1 IFT122 IL1RAP INVS IRF6 IVNS1ABP JTB KIF1B KRT27 LIMS1 LIPA LPGAT1 LRRC40 LSM4 LSR MAP2K5 MAP7 MAPK7 MGST1 MPZL2 MRPL27 MRPS15 MRPS28 MS4A8 MSRB2 MTRF1 MTRF1L MYL6 NBEA NEK7 NFE2L2 NOL7 NR2F2 NR5A2 NSA2 NUDT6 OGFOD2 OSBPL11 OTUD7B PCBD1 PDIA5 PDK2 PDZK1 PEF1 PERP PEX13 PHB1 PLD2 POLB POLL PPARD PPIL1 PPP1R15B PRKAB2 PRKCZ PRLR PROZ PRPF4 PRR14 PRRG2 PSMA2 PSMB5 PTK2 PTPN12 QRSL1 RAB3C RBM7 REPIN1 RHPN2 RIOK1 RO60 ROCK1 RORC RPLP1 RPS6 RSU1 SAMHD1 SCARB1 SDR16C5 SEC23A SEL1L SEMA3C SERPINB8 SGK2 SH2D3C SLC17A2 SLC25A32 SLC26A11 SLC33A1 SMIM12 SOX9 SP2 SPATA2 STOML1 SUGT1 SULT2A1 TADA1 TARS1 TDRD3 TDRKH TFAP4 TFRC TIA1 TMEM176A TNC TPP2 TRIM23 TRIM24 TUBB4A TXNL1 TXNL4B UBE2D3 UBE2W UGT1A8 UGT2B11 UROS USP30 USP46 VAMP5 VPS29 VTN XRCC4 ZAN ZC3H15 ZCCHC8 ZFP64 ZNF175 ZNF281 ZNF300 ZNF589 ZNF644

Column: 13148_2020_983_MOESM1_ESM.xlsx-Table_S3D_HNF1A_Target_Genes-Table_S3D_HNF1A_Target_Genes_Average_Colon
Caption: capture microdissection of intestinal epithelial cells in each case. These consisted of n = **1**  Additional file 1. Supplementary Data Tables
Genes (46): AK2 ASGR2 ATG4C BSDC1 C1S C5 C9 CCDC198 CD302 CDH8 CENPO CLIC5 CPN1 CPQ CYP27A1 CYP4V2 F11 FCAMR FGA FUT3 GTF2B HGD HHLA2 HMGCR HNF4A IL17A INSR LIPA MTMR11 NR5A2 PEX13 PLA1A PRLR RNF186 RO60 SEL1L SGK2 SLC17A2 TARS1 TFRC TMED10 UGT1A8 UGT2B11 UQCRC2 VTN ZNF300

Column: 13148_2020_983_MOESM1_ESM.xlsx-Table_S4A_Colon_DMS-Unnamed_9
Caption: capture microdissection of intestinal epithelial cells in each case. These consisted of n = **1**  Additional file 1. Supplementary Data Tables
Genes (1004): AAK1 ABCA8 ABCB1 ABCB11 ABCB5 ABCC3 ABCC9 ABCD2 ABHD2 ABI2 ABO ACAA1 ACAD10 ACADL ACAP2 ACOT12 ACSF3 ACSL6 ACSS3 ADAM17 ADAM19 ADAM22 ADAM7 ADD1 ADGRB3 ADI1 ADNP2 AFDN AFG3L2 AGBL2 AGFG1 AHI1 AKAP11 ALDH1A2 ALDH7A1 AMDHD1 ANK3 ANKH ANKIB1 ANKMY2 ANKRD13A ANKRD18B ANKRD22 ANKRD34B ANLN ANXA1 ANXA10 ANXA3 AP1M1 AP4E1 AP5M1 APBB2 APOLD1 APPL2 AQP3 ARF6 ARGLU1 ARHGAP26 ARHGAP39 ARHGAP9 ARHGEF12 ARHGEF2 ARHGEF28 ARID1B ARID4A ARID5B ARL14 ARL4A ARL8A ARMC9 ASAH1 ASZ1 ATAD1 ATE1 ATG12 ATG14 ATG9B ATN1 ATP10B ATP11A ATP1A3 ATP2B1 ATP2C1 ATP6V1B2 ATP8A1 ATXN3 AUH AUTS2 B3GALT2 B3GAT2 B3GLCT B4GALT6 BABAM2 BACH2 BAG5 BAHCC1 BCAT1 BCKDHB BCL10 BCL11A BCO2 BICD1 BIK BIRC2 BIRC3 BLVRA BMAL2 BRD10 BRDT BRWD1 BSN BTBD9 BTF3L4 BTG1 BTG4 BTLA BZW1 C11orf58 C11orf71 C13orf42 C18orf63 C1QTNF7 C1orf185 C1orf21 C22orf42 C2CD5 C3orf85 C5 C5orf15 C5orf58 C6 C6orf58 C6orf62 C9orf152 CABCOCO1 CACNA1C CACNB2 CACNB4 CACNG8 CALR CAMK2N1 CAMKK2 CAMKMT CAMTA1 CAPN7 CASP10 CASP8AP2 CBX6 CCDC179 CCDC186 CCDC27 CCDC30 CCDC62 CCND2 CCNL1 CCSER2 CCZ1 CD226 CD276 CD36 CD37 CDC42BPG CDC50B CDCA7 CDH11 CDH26 CDK13 CDK2 CDKL3 CDKN1B CEACAM19 CECR2 CELF1 CEP126 CEP41 CEP63 CEPT1 CERS3 CERS6 CFAP20DC CFAP251 CFLAR CHAMP1 CHD7 CHMP1B CHSY1 CIDEA CIT CKAP2L CLCA2 CLCN3 CLDN1 CLDN16 CLDN4 CLDN7 CLEC12A CLEC9A CLK1 CLNK CLTB CMIP CMYA5 CNBD1 CNIH1 CNOT10 CNTN5 COBLL1 COG3 COL14A1 COL19A1 COL1A1 COL21A1 COL4A1 COPB1 COPS3 COPS5 COTL1 COX6B1 CPD CRACR2A CRADD CRISP1 CRKL CRTAC1 CRYM CS CSDE1 CSMD3 CSNK1A1 CSNK1E CSNK2A1 CSPP1 CTBP1 CTCFL CTDSPL CTSC CUL3 CUX1 CUX2 CWC27 CXADR CYB5A CYB5R4 CYP3A4 CYS1 DACH1 DAW1 DCC DCDC2C DCLK2 DCUN1D4 DDB2 DDX31 DENND1A DENND1B DENND4A DENND5A DEPDC7 DESI2 DGKI DHTKD1 DIABLO DIAPH3 DLG2 DLGAP1 DNAAF11 DNAJA2 DNAJB9 DNAJC5B DNM1 DNM3 DOCK7 DPPA4 DSE DST DUSP16 DUSP22 DYNC1H1 DYNC2I1 EFHB EFL1 EFR3A EGFR EGLN1 EHBP1 EIF3E EIF4G2 ELF2 ELK4 ELP4 EMC10 EMC2 EMG1 EML6 ENAH ENDOV ENO1 ENPP1 ENTPD5 EPG5 EPHB1 EPM2AIP1 EPN1 EPRS1 ESR2 ETS2 EWSR1 EXOC4 EXOC8 EYS F11 FABP2 FAHD1 FAM13C FAM240A FAM47E FAM91A1 FANCD2 FANCI FARS2 FBLN5 FBXO10 FBXO21 FBXO47 FCF1 FDFT1 FECH FER FERMT2 FGD3 FHAD1 FIS1 FLRT2 FLT3 FMNL3 FOXC2 FOXJ2 FOXL1 FOXP1 FPGT-TNNI3K FRA10AC1 FRY FRYL FSD1L FSIP2 FUS FYN FZD1 FZD5 G3BP2 G6PC3 GABRG2 GALNT9 GALNTL6 GARNL3 GATA6 GATAD2A GATB GCC2 GCLC GIGYF2 GJA5 GLIS1 GLIS3 GLMN GLRA3 GMFB GMNN GNAI1 GOLIM4 GOLM2 GON4L GPAM GPAT3 GPCPD1 GPD2 GPI GPR12 GPR171 GPRC5C GPSM2 GRHL2 GRIN2B GRK4 GRM7 GSKIP GSTK1 GUF1 H2AJ H2AZ2 HACD2 HBS1L HDAC2 HDAC9 HECW2 HELZ HEMK1 HERC1 HERC4 HES1 HEXIM1 HHIP HIF1A HINFP HLF HLTF HMGN1 HNRNPH1 HOXA1 HOXA13 HPSE2 HSD17B13 HSD17B2 ICE2 IFNA1 IFRD1 IFT81 IGF2BP1 IGFBP5 IGSF6 IKBIP IL17RA IL18RAP IL33R IL6ST INHBA INO80 INO80D INPP1 INTS8 IPO11 IPO7 IRAK4 ITGA1 ITGA2 ITGB6 ITPRIPL2 JKAMP KANSL1L KAT6A KAT6B KAZN KCNG3 KCNJ16 KCNJ6 KCNMB3 KCNT2 KDM3A KDSR KHDC4 KHSRP KIAA0319L KIAA0586 KIAA0825 KIAA1217 KIAA1549 KIAA1671 KIAA2012 KIF16B KIF1B KIF3B KLF5 KLHDC2 KLHL14 KLHL6 KMT2C KNL1 KRR1 LAMA1 LBR LEKR1 LGALS8 LGI1 LIMA1 LIN7C LIN9 LIPG LOC124906010 LOXL3 LPAR6 LRCH3 LRFN1 LRP6 LRRC69 LRRC7 LRRC8C LRRFIP2 LRRIQ3 LRRK2 LRRTM4 LVRN LYRM2 LYST MAB21L4 MACF1 MACO1 MACROD2 MAJIN MAP2K3 MAP3K2 MAP3K20 MAP3K9 MAP4K5 MAPK10 MAPK14 MAPK6 MAPKAPK5 MARCHF9 MAST4 MBD5 MBP MCF2L2 MCM6 MCM9 MED11 MEF2C MEIS1 METTL16 METTL17 METTL4 METTL9 MEX3C MGA MGAT4C MGST3 MIB1 MICAL2 MICOS10 MIER2 MINDY2 MIPOL1 MKRN1 MLEC MLH3 MLIP MMP3 MOCS2 MORC3 MORN3 MPRIP MROH1 MRPL3 MRPL35 MRPL46 MRPS27 MRPS33 MS4A2 MSI2 MTF2 MTHFD1 MUC19 MYADM MYH10 MYH15 MYLIP MYLK4 MYO1H MYSM1 MYT1L NAA25 NAA50 NABP1 NALCN NALF1 NANS NBR1 NCBP1 NCKAP1 NCOA7 NDUFB6 NEB NECAB1 NEDD4L NEGR1 NEMF NEUROD6 NFXL1 NHEJ1 NHLRC2 NIPAL3 NLRP1 NLRP3 NOL10 NOL8 NR5A2 NRP1 NRXN2 NSMAF NSUN3 NTNG1 NTPCR NUCB2 NUP160 NXPE3 NXPE4 NYAP2 OLIG1 OPA1 OPRM1 OR51E1 OSBPL8 OSR1 OTUD7B PAICS PAPOLA PAQR3 PAQR9 PARP11 PARP8 PAWR PBX3 PCBP2 PCDH12 PCDH17 PCDH7 PCDH9 PCF11 PCM1 PCNX2 PCSK5 PCSK6 PDE11A PDE1A PDE7A PDK1 PDS5A PDS5B PDSS2 PET117 PEX13 PEX26 PEX5L PGM2L1 PGS1 PHACTR1 PHACTR2 PHC1 PHF20L1 PHLPP2 PIBF1 PIGM PIGU PIK3C3 PIK3R1 PILRA PIP5K1B PITX2 PKHD1L1 PKIB PLEKHA3 PLEKHG1 PLEKHH2 PLPP1 PLSCR4 PLSCR5 PMM2 PMS1 PNMA8B POC1B-GALNT4 POLE POLR2K POU2AF2 POU2AF3 POU2F2 PPARD PPFIA2 PPFIBP2 PPM1N PPP1CB PPP1R13L PPP1R9A PPP2R1B PPP4R3A PPTC7 PREP PRIM1 PRKAR2A PROK2 PROZ PRPF40A PRR5L PRTFDC1 PSEN1 PSMD12 PSMG4 PTAR1 PTEN PTGER3 PTGES3 PTGR2 PTGR3 PTK2 PTPN4 PTRHD1 PUM1 PUS10 PWWP3A QKI RAB11FIP2 RAB3GAP2 RAB6A RABGGTB RAC1 RAD23A RAD51 RAD54B RAD54L2 RAG1 RALGAPA1 RAPGEF4 RAPGEF6 RARRES1 RASD1 RASSF3 RBFOX3 RBM34 RBMS1 RBPJ RCAN1 RCN2 REEP3 RELCH REP15 REST RFLNB RGMB RGS17 RGS6 RIC3 RIPOR2 RMDN2 RNF103 RNF11 RNF217 RNF227 RNF8 RPL22 RPL26 RPLP0 RPRD2 RPS13 RPS26 RPS29 RPS6KA5 RSBN1L RSF1 RSKR RTKN2 RXFP1 RYBP RYR1 RYR3 S100PBP SAAL1 SAMD15 SAMSN1 SAR1B SCAF8 SCAND1 SCCPDH SCD5 SCFD2 SCIN SCN8A SCOC SDE2 SDR16C5 SEC31A SEC62 SEM1 SEMA5B SENP8 SEPTIN8 SERTAD1 SETD1A SETD7 SGCE SH3GL1 SHH SHLD2 SIAE SIN3B SIRT7 SIX4 SKIC8 SKOR2 SKP1 SLC10A5 SLC11A2 SLC12A1 SLC15A2 SLC15A3 SLC17A1 SLC19A3 SLC22A11 SLC23A2 SLC25A24 SLC25A31 SLC2A2 SLC30A1 SLC30A8 SLC35E1 SLC35E3 SLC35H1 SLC37A1 SLC39A2 SLC39A8 SLC41A2 SLC4A1 SLC6A1 SLC7A11 SLC7A14 SLF1 SLITRK5 SLMAP SMAD1 SMAD2 SMAP1 SMARCA2 SMC1B SMC3 SMIM31 SNRNP48 SNTG1 SNX30 SON SORBS2 SOS1 SOX11 SOX5 SOX9 SPART SPCS1 SPG7 SPHK2 SPINT2 SPIRE2 SPMIP8 SPRY2 SPTB SPTSSA SPX SRBD1 SRC SRCAP SREK1 SRI SRP54 SRP68 SRRM3 SRSF1 SRSF12 ST18 STAMBPL1 STAP1 STAT3 STC2 STIM2 STK4 STON2 STRIP1 STRN STXBP2 STXBP5 SULT1C4 SULT6B1 SUSD6 SV2B SYBU SYF2 SYNE1 SYNJ1 SYNPR SYT16 SYT9 TACC1 TAF1D TAGAP TAOK2 TASOR TASOR2 TBC1D1 TBC1D24 TBC1D31 TCAIM TCF4 TCHP TDRD10 TDRD3 TEX9 TGIF1 THADA THAP2 THBS1 THRAP3 TIAM2 TIGD6 TIMM50 TIMP2 TLE5 TLK1 TM4SF1 TMED10 TMEM126B TMEM131 TMEM154 TMEM165 TMEM181 TMEM225B TMEM229A TMEM263 TMEM64 TMEM67 TMPRSS11A TMT1A TNFRSF11A TNIK TNKS TNKS2 TNNI1 TNR TNRC6C TOLLIP TOP2B TPMT TPP2 TRA2B TRDMT1 TRERF1 TRIM24 TRIM8 TRMT9B TRNT1 TRPC3 TRPM8 TSC1 TSC22D2 TSHR TSPAN8 TTC1 TTC38 TUT4 TYW5 UBLCP1 UBN2 UBQLN1 UBR2 UGGT1 UGT2B7 UNC13A UNC13C UNC5B UQCRB USP1 USP31 USP44 USP48 USP53 USP7 UST VAPA VKORC1 VMP1 VPS13A VPS53 WBP1L WBP2NL WDR55 WIPF2 WIPI2 WWC2 WWTR1 XPOT YAP1 YES1 YPEL5 YTHDC2 ZBTB4 ZBTB47 ZBTB6 ZBTB7A ZBTB8B ZC3H18 ZCCHC8 ZCWPW2 ZDHHC18 ZDHHC6 ZEB2 ZFAND5 ZFHX3 ZFYVE28 ZKSCAN1 ZMYM4 ZNF24 ZNF3 ZNF326 ZNF451 ZNF519 ZNF564 ZNF578 ZNF652 ZNF662 ZNRF1 ZNRF2

Column: 13148_2020_983_MOESM1_ESM.xlsx-Table_S4A_Colon_DMS-Unnamed_10
Caption: capture microdissection of intestinal epithelial cells in each case. These consisted of n = **1**  Additional file 1. Supplementary Data Tables
Genes (280): ABCB11 ABCB5 ACAA1 ACOT12 ADGRB3 AFG3L2 AGFG1 AHI1 ANKRD18B ANKRD22 ANXA1 ANXA3 AP4E1 ARGLU1 ARHGEF28 ARID4A ASAH1 ASZ1 ATE1 ATG14 ATN1 ATP10B ATP11A ATP1A3 ATP2B1 ATXN3 B3GLCT B4GALT6 BICD1 BMAL2 BRD10 BRDT BTG4 C1orf185 C2CD5 C3orf85 C5 C5orf15 CACNA1C CACNB2 CALR CAMTA1 CCDC186 CCDC62 CDKL3 CEP126 CEPT1 CERS3 CERS6 CFAP251 CHD7 CKAP2L CMYA5 CNOT10 CNTN5 COG3 COL14A1 COL19A1 COPB1 CRTAC1 CSPP1 CTCFL CTDSPL CUX2 CWC27 CYP3A4 DAW1 DCC DCDC2C DCUN1D4 DDX31 DENND1A DENND1B DHTKD1 DNAAF11 DNM1 DST DUSP16 DUSP22 DYNC2I1 EFHB EFL1 EFR3A EHBP1 EIF3E EPN1 EPRS1 ETS2 FABP2 FAM47E FANCD2 FBXO47 FER FERMT2 FLT3 FPGT-TNNI3K FRY FRYL FSD1L FSIP2 G3BP2 GALNT9 GATA6 GIGYF2 GLMN GLRA3 GPD2 GPR171 GRHL2 GRK4 GUF1 HACD2 HBS1L HERC1 HIF1A HPSE2 ICE2 IGSF6 IKBIP IL6ST INO80 INTS8 IPO7 IRAK4 JKAMP KANSL1L KAT6B KCNT2 KDSR KIAA0319L KIAA1217 KIAA1549 KIF16B KIF1B KIF3B KLHDC2 KMT2C LBR LCP2 LEKR1 LIN9 LRRC70 LYST MACF1 MACO1 MACROD2 MAP4K5 METTL4 MGA MGAT4C MINDY2 MLH3 MLIP MOCS2 MORC3 MRPL3 MRPS27 MRPS33 MTERF2 MTHFD1 MUC19 MYH10 MYO1H NALCN NCKAP1 NCOA7 NEB NEMF NEUROD6 NFXL1 NOL10 NRP1 NRXN2 NSMAF NUCB2 OPA1 PAICS PCF11 PDE11A PDS5B PHC1 PHF20L1 PIGM PIK3C3 PIK3R1 PLEKHH2 PMS1 PPP2R1B PPP4R3A PPTC7 PRIM1 PROZ PTEN PTGES3 PTGR2 PWWP3A RAB11FIP2 RAB3GAP2 RAD23A RAD51 RAD54B RAD54L2 RALGAPA1 RAPGEF6 RBM34 RBMS1 RELCH RGS6 RPRD2 RPS13 RSKR RXFP1 RYR1 SAMD15 SCAF8 SCCPDH SCN8A SEC31A SEMA5B SETD1A SHLD2 SKOR2 SLC10A5 SLC15A2 SLC25A31 SLC38A11 SLC39A8 SLC4A1 SLC4A5 SLMAP SMARCA2 SMC1B SMC3 SNTG1 SPART SPCS1 SPG7 SPX SREK1 STAP1 STAT3 STIM2 STRN STXBP5 SULT6B1 SYF2 SYNJ1 TAF1D TAGAP TBC1D31 THRAP3 TLE5 TLK1 TM4SF1 TMEM131 TMEM154 TMPRSS11A TPMT TPP2 TRIM24 TRNT1 TRPC3 TRPM8 TTC1 UBLCP1 UBR2 UGT2B7 USP1 USP44 USP7 WBP2NL XPOT ZBTB4 ZBTB47 ZCCHC8 ZDHHC6 ZFHX3 ZMYM4 ZNF326 ZNF564

Column: 13148_2020_983_MOESM1_ESM.xlsx-Table_S4A_Colon_DMS-Unnamed_11
Caption: capture microdissection of intestinal epithelial cells in each case. These consisted of n = **1**  Additional file 1. Supplementary Data Tables
Genes (107): ABHD2 ADI1 APPL2 ATE1 ATXN3 B3GALT2 BCO2 BIRC2 BIRC3 BLVRA C1S C1orf185 C6 C6orf62 C9orf152 CAMKK2 CD276 CD36 CDC50B CLDN4 CLDN7 COX6B1 CSDE1 DNAJA2 DNM3 DUSP22 EHBP1 ENTPD5 ESR2 EYS F11 FABP2 FANCI FDFT1 FERMT2 GJA5 GLIS1 GSKIP GSTK1 HACD2 HERC4 HSD17B2 IL18RAP INO80 INPP1 IPO11 ITGB6 KIAA0825 KLHL14 LGALS8 LIMA1 LOXL3 LRRFIP2 MACROD2 MAPK6 MCM9 MEF2C MOCS2 MRPL3 MTHFD1 NOL8 NR5A2 NXPE4 OSBPL8 PAICS PCDH12 PHLPP2 PITX2 PLSCR4 PLSCR5 PSEN1 RAPGEF4 RCAN1 RIPOR2 RMDN2 SCAND1 SCOC SDR16C5 SH3GL1 SKP1 SLC11A2 SLC15A3 SLC17A1 SLC35H1 SLC41A2 SLMAP SMARCA2 SMIM31 SPHK2 SREK1 ST18 STXBP2 SYBU TACC1 TAGAP TGIF1 TMEM265 TSPAN8 USP44 USP53 VKORC1 YES1 ZBTB47 ZCCHC8 ZEB2 ZNF3 ZNF662

Column: 13148_2020_983_MOESM1_ESM.xlsx-Table_S4A_Colon_DMS-Unnamed_12
Caption: capture microdissection of intestinal epithelial cells in each case. These consisted of n = **1**  Additional file 1. Supplementary Data Tables
Genes (513): AAK1 ABCA8 ABCC3 ABCC9 ABCD2 ABI2 ACSF3 ACSL6 ADAM19 ADAM22 ADAM7 ADNP2 AHI1 AKAP11 ALDH7A1 AMDHD1 ANKIB1 ANKMY2 ANKRD13A ANKRD18B ANKRD34B AP1M1 AP4E1 AP5M1 APOLD1 AQP3 ARF6 ARHGAP26 ARHGAP39 ARHGEF12 ARID5B ARL14 ARL4A ARL8A ASAH1 ASZ1 ATAD1 ATG9B ATP11A ATP8A1 ATXN3 AUTS2 B3GAT2 BACH2 BAG5 BAHCC1 BCAT1 BCL10 BCL11A BIK BRWD1 BSN BTBD9 BTF3L4 BTG1 BTLA C11orf58 C11orf71 C13orf42 C18orf63 C1QTNF7 C1orf21 C2CD5 C5orf58 CABCOCO1 CACNB2 CACNB4 CACNG8 CAMK2N1 CAMKMT CASP10 CBX6 CCDC62 CCND2 CCSER2 CD226 CD36 CDC42BPG CDC50B CDCA7 CDH11 CDH26 CDK13 CDK2 CDKL3 CDKN1B CECR2 CELF1 CEP41 CEP63 CFAP20DC CFLAR CHMP1B CHSY1 CIDEA CKAP2L CLCA2 CLCN3 CLDN1 CLNK CMIP CNBD1 CNBD2 CNIH1 COL1A1 COL4A1 COTL1 CPD CRADD CRISP1 CRKL CSNK1A1 CSNK1E CSNK2A1 CSPP1 CTBP1 CTCFL CTSC CUL3 CWC27 CXADR CYB5R4 CYS1 DACH1 DAW1 DCLK2 DCUN1D4 DENND5A DGKI DLG2 DNAJB9 DNM1 DPPA4 EFL1 EGFR EGLN1 ELF2 ELK4 ELP4 EMC10 EMC2 EMG1 ENAH ENPP1 EPG5 EPHB1 EPM2AIP1 EPN1 EXOC8 FAHD1 FAM240A FAM47E FAM91A1 FARS2 FBLN5 FBXO10 FBXO21 FCF1 FECH FERMT2 FGD3 FLRT2 FLT3 FMNL3 FOXC2 FOXJ2 FOXL1 FPGT-TNNI3K FRY FSIP2 FZD1 FZD5 GABRG2 GALNTL6 GATAD2A GCLC GIT2 GLIS3 GMFB GOLIM4 GPAM GPAT3 GPI GPR12 GPRC5C GPSM2 GRIN2B GUF1 H2AJ H2AZ2 HDAC9 HELZ HEMK1 HERC4 HES1 HEXIM1 HHIP HLF HLTF HOXA1 HOXA13 HSD17B13 ICE2 IFNA1 IFT81 IGF2BP1 IGFBP5 IKBIP IL17RA IL33R INHBA INO80 INO80D INTS8 IPO11 IRAK4 ITGA1 ITGA2 ITPRIPL2 JKAMP KAT6A KAT6B KAZN KCNG3 KCNJ16 KCNJ6 KCNMB3 KDSR KHSRP KIAA1671 KLF5 KLHDC2 KLHL6 KRR1 LIN7C LIPG LRCH3 LRFN1 LRP6 LRRC69 LRRC7 LRRIQ3 LRRK2 LRRTM4 LYRM2 MAB21L4 MACO1 MAJIN MAP2K3 MAP3K2 MAP3K20 MAP3K9 MAPK10 MAPK14 MAPKAPK5 MAST4 MBP MCM6 MED11 MEIS1 METTL16 METTL17 METTL4 MEX3C MIER2 MINDY2 MIPOL1 MKRN1 MLEC MMP3 MORN3 MPRIP MRPL35 MS4A2 MTF2 MYADM MYLIP MYLK4 MYSM1 NAA25 NAA50 NABP1 NALF1 NCBP1 NDUFB6 NECAB1 NEDD4L NEGR1 NHEJ1 NHLRC2 NIPAL3 NLRP1 NLRP3 NSMAF NSUN3 NTNG1 NUCB2 NXPE3 NYAP2 OLIG1 OPRM1 OR51E1 OSBPL8 OSR1 OTUD7B PAQR9 PARP11 PARP8 PAWR PBX3 PCBP2 PCDH17 PCDH7 PCDH9 PCSK5 PCSK6 PDE1A PDE7A PDK1 PDSS2 PET117 PEX13 PEX26 PEX5L PGM2L1 PHACTR1 PHACTR2 PHC1 PHF20L1 PIBF1 PKHD1L1 PLEKHA3 PLEKHG1 PNMA8B POC1B-GALNT4 POU2AF2 POU2AF3 POU2F2 PPARD PPM1N PPP1CB PPP1R9A PPP4R3A PREP PRKAR2A PROK2 PRTFDC1 PSMD12 PTAR1 PTGER3 PTGR3 PTK2 PTPN4 PTRHD1 PUM1 PWWP3A QKI RAB6A RAC1 RAD23A RAD54B RAG1 RARRES1 RASD1 RASSF3 RBFOX3 RBPJ RCN2 REEP3 REP15 REST RFLNB RGMB RGS17 RGS6 RIC3 RNF11 RNF227 RNF8 RPS26 RPS6KA5 RSBN1L RSF1 RSKR RTKN2 RXFP1 RYBP S100PBP SAR1B SCD5 SCFD2 SCIN SDE2 SENP8 SEPTIN8 SERTAD1 SETD7 SHH SIAE SIN3B SIX4 SLC25A24 SLC2A2 SLC30A1 SLC30A8 SLC35E3 SLC4A1 SLC6A1 SLC7A11 SLC7A14 SLF1 SLITRK5 SMAD2 SMAP1 SNRNP48 SNX30 SON SOS1 SOX11 SOX5 SOX9 SPG7 SPINT2 SPIRE2 SPRY2 SPTSSA SRBD1 SRCAP SRI SRP54 SRRM3 SRSF1 SRSF12 STC2 SUSD6 SV2B SYNPR SYT16 SYT9 TAF1D TASOR TASOR2 TBC1D24 TBC1D31 TCF4 TDRD3 TEX9 TGIF1 THAP2 THBS1 TIGD6 TIMM50 TIMP2 TLK1 TM4SF1 TMED10 TMEM126B TMEM181 TMEM225B TMEM229A TMEM64 TMT1A TNFRSF11A TNIK TNKS TNKS2 TNNI1 TNR TNRC6C TOP2B TRA2B TRDMT1 TRERF1 TRIM8 TRMT9B TRNT1 TRPC3 TRPM8 TSC1 TSC22D2 TSHR TUT4 UBN2 UGGT1 UNC13A UNC13C UNC5B UQCRB USP31 USP7 UST VAPA VMP1 WBP1L WIPF2 WWTR1 YAP1 ZBTB6 ZBTB7A ZBTB8B ZCWPW2 ZFAND5 ZFYVE28 ZKSCAN1 ZMYM4 ZNF24 ZNF326 ZNF451 ZNF519 ZNF578 ZNF652 ZNF80 ZNRF2

Column: 13148_2020_983_MOESM1_ESM.xlsx-Table_S4B_Ileum_DMS-Unnamed_1
Caption: capture microdissection of intestinal epithelial cells in each case. These consisted of n = **1**  Additional file 1. Supplementary Data Tables
Genes (225): ABCA7 ABCC9 ACSS3 ADAMTSL1 AGL AKR1D1 ANAPC1 ANO2 AP1S3 ARSB BAZ2B BCAS3 BMP5 BMPER BRDT C1orf50 C3orf70 CACNA1A CACNA1E CALN1 CAMK1D CATSPERE CCDC81 CCDC91 CEMIP CHN1 CIAO2A CLHC1 CLVS1 CNTN4 CNTN6 CNTNAP2 COL18A1 COL1A1 COL9A1 COMMD10 CPVL CRY1 CRYBG1 CRYL1 CSMD1 CTNND2 CYP4F11 DGKB DIAPH1 DLC1 DLGAP1 DNAH9 DSG1 DST DYNLT5 EDIL3 EIF2B3 EIF3D EML6 EPB41L4A EPHA3 EPSTI1 ERBB4 ERBIN ERCC8 EVA1A EYA1 EYS FAM135B FAM13A FAM177A1 FAXC FCGBP FGF14 FMN2 FRAS1 FRMD5 FTO GALNT17 GLIS1 GLRA3 GLS GLYAT GNAI1 GOPC GPM6A GPR39 GRIP1 GRM7 HDAC9 HIBCH HMGN3 HNRNPH1 HOMER1 HS2ST1 HSPA4 HYAL4 IFT43 ITGA8 ITGBL1 JARID2 KCNK10 KCNQ3 KCTD17 KIAA1217 KLHL28 KLHL32 KMT2C KNL1 LAMA2 LEPROTL1 LRMDA LRP1B LRR1 MAP3K13 MCIDAS MCTP1 MEIS1 METTL15 METTL4 MMP26 MOBP MPP7 MRPS7 MRRF MRTFA MUC19 MYO3B NDC1 NDUFAF2 NEBL NEGR1 NFKBIZ NFYB NIBAN1 NLRP1 NPHS1 NUCB2 NUP160 NXPH1 OPRM1 OR5H15 PARD3B PCDH15 PCDH9 PDE1A PDE3A PDZD2 PDZRN4 PIGK PKP4 PLCB4 PLEKHA6 POU2AF2 POU6F2 PPARGC1A PPFIA1 PPIL6 PPP4R3A PRKCE PRR5 PTK2 RAB20 RAD51B RALYL RANBP17 RARB RASA4B RBPJL REDIC1 RFTN2 RGS7BP RNF168 ROBO2 RTN4 RUNX1 RYR2 SAMSN1 SCAPER SDCBP SELENOF SEMA3D SEMA5A SGCE SIPA1L1 SLC35D1 SLC41A2 SLC9A9 SLX4IP SMAD2 SMARCAD1 SNTG1 SNX13 SOX5 SP3 SPATA16 ST8SIA1 STAC STEAP1B STIM2 STON1-GTF2A1L TAMM41 TFAM TGM6 THOC5 THSD4 TMC7 TMEM132D TMEM135 TMEM232 TRHDE TRIM60 TRPC4 TRPS1 U2SURP ULK1 UNC5D WWOX ZCCHC7 ZNF112 ZNF180 ZNF235 ZNF25 ZNF324B ZNF385B ZNF385C ZNF483 ZSWIM6 ZW10

Column: 13148_2020_983_MOESM1_ESM.xlsx-Table_S4B_Ileum_DMS-Unnamed_9
Caption: capture microdissection of intestinal epithelial cells in each case. These consisted of n = **1**  Additional file 1. Supplementary Data Tables
Genes (19): AGL EML6 FAXC HNRNPH1 KCTD17 KNL1 MOBP MRPS7 OR5H15 POU6F2 RASA4B RBPJL RTN4 SDCBP SNX13 ST8SIA1 TFAM TRPS1 ZNF180

Column: 13148_2020_983_MOESM1_ESM.xlsx-Table_S4B_Ileum_DMS-Unnamed_12
Caption: capture microdissection of intestinal epithelial cells in each case. These consisted of n = **1**  Additional file 1. Supplementary Data Tables
Genes (8): AGL FAXC MOBP OR5H15 POU6F2 RBPJL TFAM TRPS1

Column: 13148_2020_983_MOESM1_ESM.xlsx-Table_S4B_Ileum_DMS-Unnamed_19
Caption: capture microdissection of intestinal epithelial cells in each case. These consisted of n = **1**  Additional file 1. Supplementary Data Tables
Genes (220): ABCA7 ACSS3 ADAMTSL1 AGL AKR1D1 ANAPC1 ANO2 AP1S3 ARSB BAZ2B BCAS3 BMP5 BMPER BRDT C3orf70 CACNA1A CACNA1E CALN1 CAMK1D CARMIL1 CATSPERE CCDC81 CCDC91 CEMIP CHN1 CHRM2 CIAO2A CLHC1 CLVS1 CNTN4 CNTN6 CNTNAP2 COL18A1 COL1A1 COL9A1 COMMD10 CRY1 CRYBG1 CRYL1 CSMD1 CTNND2 CYP4F11 DGKB DIAPH1 DLC1 DLGAP1 DNAH9 DSG1 DST DYNLT5 EDIL3 EIF2B3 EIF3D EML6 EPB41L4A EPHA3 EPSTI1 ERBB4 ERBIN ERCC8 EVA1A EYA1 EYS FAM135B FAM13A FAM177A1 FAXC FCGBP FGF14 FMN2 FRAS1 FRMD5 FTO GADD45GIP1 GALNT17 GGA3 GLIS1 GLRA3 GLS GLYAT GNAI1 GOPC GPM6A GPR39 GRM7 GTF2A1L HDAC9 HIBCH HMGN3 HNRNPH1 HOMER1 HS2ST1 HSPA4 HYAL4 IFT43 ITGA8 ITGBL1 JARID2 KCNK10 KCNQ3 KCTD17 KIAA1217 KIRREL2 KLHL28 KLHL32 KMT2C KNL1 LAMA2 LEPROTL1 LRMDA LRP1B LRR1 MAP3K13 MCIDAS MCTP1 MEIS1 METTL15 METTL4 MOBP MPP7 MRRF MRTFA MYBPC3 MYO3B NDC1 NDUFAF2 NEBL NEGR1 NFKBIZ NFYB NIBAN1 NLRP1 NUCB2 NUP160 NXPH1 OPRM1 OR5H15 PARD3B PCDH15 PDE1A PDE3A PDZD2 PDZRN4 PIGK PKP4 PLCB4 PLEKHA6 POU2AF2 POU6F2 PPARGC1A PPFIA1 PPIL6 PPP4R3A PRKCE PRR5 PTK2 RAB20 RAD51B RALYL RANBP17 RARB RBPJL REDIC1 RFTN2 RGS7BP RNF168 ROBO2 RTN4 RUNX1 RYR2 SAMSN1 SCAPER SDCBP SELENOF SEMA3D SEMA5A SGCE SIPA1L1 SLC35D1 SLC41A2 SLC9A9 SLX4IP SMAD2 SMARCAD1 SNTG1 SNX13 SOX5 SP3 SPATA16 ST8SIA1 STAC STEAP1B STIM2 TAMM41 TFAM TGM6 THOC5 THSD4 TMC7 TMEM132D TMEM135 TMEM232 TRHDE TRIM60 TRPC4 TRPS1 TTC4 U2SURP ULK1 UNC5D WWOX ZCCHC7 ZNF112 ZNF180 ZNF235 ZNF25 ZNF385B ZNF385C ZNF483 ZSWIM6

Column: 13148_2020_983_MOESM1_ESM.xlsx-Table_S4B_Ileum_DMS-Unnamed_31
Caption: capture microdissection of intestinal epithelial cells in each case. These consisted of n = **1**  Additional file 1. Supplementary Data Tables
Genes (227): ABCA7 ABCC9 ACSS3 ADAMTSL1 AGL AKR1D1 ANAPC1 ANO2 AP1S3 ARSB BAZ2B BCAS3 BMP5 BMPER BRDT C1orf50 C3orf70 CACNA1A CACNA1E CALN1 CAMK1D CATSPERE CCDC81 CCDC91 CEMIP CHN1 CIAO2A CLHC1 CLVS1 CNTN4 CNTN6 CNTNAP2 COL18A1 COL1A1 COL9A1 COMMD10 CPVL CRY1 CRYBG1 CRYL1 CSMD1 CTNND2 CYP4F11 DGKB DIAPH1 DLC1 DLGAP1 DNAH9 DSG1 DST DYNLT5 EDIL3 EIF2B3 EIF3D EML6 EPB41L4A EPHA3 EPSTI1 ERBB4 ERBIN ERCC8 EVA1A EYA1 EYS FAM135B FAM13A FAM177A1 FAXC FCGBP FGF14 FMN2 FRAS1 FRMD5 FTO GALNT17 GLIS1 GLRA3 GLS GLYAT GNAI1 GOPC GPM6A GPR39 GRIP1 GRM7 HDAC9 HIBCH HMGN3 HNRNPH1 HOMER1 HS2ST1 HSPA4 HYAL4 IFT43 ITGA8 ITGBL1 JARID2 KCNK10 KCNQ3 KCTD17 KIAA1217 KLHL28 KLHL32 KMT2C KNL1 LAMA2 LEPROTL1 LRMDA LRP1B LRR1 MAP3K13 MCIDAS MCTP1 MEIS1 METTL15 METTL4 MMP26 MOBP MPP7 MRPS7 MRRF MRTFA MUC19 MYO3B NCOR2 NDC1 NDUFAF2 NEBL NEGR1 NFKBIZ NFYB NIBAN1 NLRP1 NPHS1 NUCB2 NUP160 NXPH1 OPRM1 OR5H15 PARD3B PCDH15 PCDH9 PDE1A PDE3A PDZD2 PDZRN4 PIGK PKP4 PLCB4 PLEKHA6 POU2AF2 POU6F2 PPARGC1A PPFIA1 PPIL6 PPP4R3A PRKCE PRR5 PTK2 RAB20 RAD51B RALYL RANBP17 RARB RASA4B RBPJL REDIC1 RFTN2 RGS7BP RNF168 ROBO2 RTN4 RUNX1 RYR2 SAMSN1 SCAPER SDCBP SELENOF SEMA3D SEMA5A SGCE SIPA1L1 SLC35D1 SLC41A2 SLC9A9 SLX4IP SMAD2 SMARCAD1 SNTG1 SNX13 SOD2 SOX5 SP3 SPATA16 ST8SIA1 STAC STEAP1B STIM2 STON1-GTF2A1L TAMM41 TFAM TGM6 THOC5 THSD4 TMC7 TMEM132D TMEM135 TMEM232 TRHDE TRIM60 TRPC4 TRPS1 U2SURP ULK1 UNC5D WWOX ZCCHC7 ZNF112 ZNF180 ZNF235 ZNF25 ZNF324B ZNF385B ZNF385C ZNF483 ZSWIM6 ZW10

Column: 13148_2020_983_MOESM1_ESM.xlsx-Table_7B_DNA_Methyltransferases-Unnamed_13
Caption: capture microdissection of intestinal epithelial cells in each case. These consisted of n = **1**  Additional file 1. Supplementary Data Tables
Genes (5): DNMT3A DNMT3B DNMT3L TET2 TET3

Column: 13148_2020_983_MOESM1_ESM.xlsx-Table_S8B_mRNAs_NEC_ileum-Table_S8B_mRNAs_whose_expressions_were_significantly_altered_in_NEC_ileum_versus_non-NEC_control_ileum_samples
Caption: capture microdissection of intestinal epithelial cells in each case. These consisted of n = **1**  Additional file 1. Supplementary Data Tables
Genes (638): AAK1 AATF ABCF1 ABCF2 ABR ACKR3 ACLY ACOT9 ACSL1 ACSS2 ACTR1A ADAM19 ADAMTS1 ADAMTS4 ADAMTS9 ADD2 ADM2 ADPRH ADRM1 ADSL AHCYL2 AHSA1 AK4 AKAP12 ALDH1A3 ALDH7A1 ANKRD18A ANKRD9 AP1M1 APOL2 ARHGAP32 ARHGAP44 ARHGEF37 ARID5A ARMCX3 ARPC5L ARPIN ARSJ ASB6 ATG101 ATP11A ATP1B3 ATP2C2 ATP8B2 B4GALNT3 BAG3 BCL6 BCL6B BGN BLOC1S3 BMAL2 BMP1 BMP3 BMP5 BMP6 BNIP3 BYSL C19orf53 C1R C1orf122 C2CD4B C5AR1 C5AR2 C9orf152 CALR CALU CAPN5 CBL CCDC124 CCDC18 CCDC68 CCDC85B CCDC86 CCL2 CCN1 CCN4 CCND3 CCT3 CCT4 CCT6A CCT7 CD163 CD63 CD9 CD93 CDC34 CDC37 CDC42BPG CDC42EP2 CDH5 CDHR1 CEBPB CEMIP CENPB CES3 CFTR CHPF CHRM2 CHST2 CHST3 CHSY1 CITED4 CKMT1A CKMT1B CLDN5 CLMN CMBL CMTM4 CNNM4 COL17A1 COL18A1 COL4A1 COL4A2 COL8A1 COX20 CRACR2B CRB2 CREB3L1 CRELD2 CREM CRIP1 CRISPLD2 CSF3R CTDSPL CTPS1 CTSB CTSL CXCL14 CXCL2 CXCL5 CYBRD1 CYP1B1 CYP26B1 DAPK2 DCUN1D3 DEF8 DEGS1 DISP2 DNAJA1 DNAJB9 DOC2B DOP1B DPH1 DSE DUSP10 DUSP14 DUSP3 EBNA1BP2 ECE1 EDIL3 EHD1 EHD3 EHD4 EHF EIF4A3 ELMO2 ELOC ELOF1 ELOVL5 EMP3 EPB41L4B EPHA7 ERBB2 ERN2 ESAM ESRP2 ETV5 EXPH5 FADS1 FAM171A1 FAM20A FAM20C FAM219A FAM241A FAM43A FBLN5 FBXO34 FCGR2A FERMT1 FHIP1A FJX1 FKBP1C FKBP4 FKRP FMOD FN1 FOS FOXD2 FOXO3B FOXP2 FPR3 FREM1 FRMD8 FSIP2 FSTL1 FSTL3 FTH1 FTL FURIN FXYD3 G0S2 G6PD GALNT2 GAS1 GAS7 GATD3 GJA1 GJA5 GLA GLIS3 GPD1L GPNMB GPR63 GPX3 GRHL2 GYPC H4C11 HAPLN3 HDAC7 HECW2 HIPK2 HK1 HMOX1 HNRNPM HOXB9 HR HRH2 HS6ST1 HSD11B2 HSPA5 HSPA8 HSPB1 HSPE1 HYAL2 IARS1 ICAM1 IFITM3 IGF2R IGFBP4 IGFBP7 IGIP IKBIP IL1B IL1R1 IL1RAP IL2RA IL32 ILF2 IPPK IRAK3 ITGA5 ITPKC IWS1 JCHAIN JSRP1 KCNC4 KCNE4 KCTD17 KCTD20 KDM5C KIFC3 KLHL24 KLHL5 KRT19 KSR1 LAMC1 LATS2 LBH LEAP2 LGALS1 LGR4 LILRB1 LILRB2 LIN52 LOX LPCAT4 LRP11 LRP4 LRRC25 LRRC32 LRRC8A LTBP1 LUM LYRM1 LZTS1 MADCAM1 MANF MAP1B MAP2K6 MAP3K21 MAP3K8 MAP7D1 MAP7D3 MARK4 MBOAT2 MCFD2 MCRIP1 MEDAG MEGF9 MEIS3 MERTK MFAP3 MGAT2 MGAT4B MID2 MIPOL1 MLLT11 MLLT3 MMP25 MORF4L2 MPP1 MPV17L2 MPZL2 MRAP2 MRAS MRFAP1 MRPL17 MRPL28 MRPL53 MSN MSRB1 MTCH1 MTMR11 MTRF1L MUC12 MUC4 MUC5B MXI1 MYC MYCL MYO1D MYO5C NAALADL2 NABP1 NACC1 NAMPT NAV3 NBDY NBPF20 NDRG2 NDUFS5 NECTIN2 NECTIN3 NEDD8 NEO1 NES NFIL3 NFKBIB NFKBIZ NGFR NHP2 NHSL2 NHSL3 NIPSNAP2 NKIRAS2 NNMT NOCT NPR1 NR1D2 NR3C2 NRARP NUDC NUDT6 NUP93 NXPE1 OSMR P2RY1 P2RY6 P3H1 PAK1 PANX1 PAPPA PAQR5 PARK7 PARVB PCK1 PCMTD1 PCNX1 PDE1B PDE5A PDGFD PDIA6 PDIK1L PDLIM4 PDP1 PDPN PDX1 PEA15 PER3 PES1 PFKFB3 PFN1 PGAP4 PGD PHC2 PHF23 PIGR PIM1 PITPNC1 PKN1 PLA2G4F PLEKHO2 PLIN3 PLPP2 PLPPR2 PLSCR3 PLTP POLR2J3 POLR2L POLR3D POMP POP7 POTEE POTEI POTEJ PPARGC1A PPIB PPP1R14C PPP1R18 PPP2R5B PRAF2 PREB PRKACA PRKACB PROM1 PRRT2 PSAT1 PSMA2 PSMA7 PSMD2 PSMD8 PSMD9 PTGDR PTGIR PTN PTPN1 PTPN2 PTPRK PTRH2 PURA PXDC1 PXDN PYGL RAB11FIP1 RAB13 RAB29 RAB31 RAB3IL1 RAB40B RACK1 RAI14 RAPGEFL1 RASEF RBM8A RBP1 RCAN1 RCAN2 RDH10 RDX RECQL REPS2 RFLNB RHEB RHOQ RIOK1 RIT1 RNF122 RNF149 RNF41 ROBO4 RPL27 RPL35 RPS25 RPS6KA2 RPS8 RRP36 RRS1 RTL8C RTN4 S100A9 S1PR2 S1PR3 SACS SAT1 SATB2 SBNO2 SCNN1A SCYL1 SDF2L1 SEC14L1 SELENBP1 SELENOM SELPLG SEMA6B SERPINA3 SERPINE1 SERPINE2 SERPINH1 SFRP1 SGPP2 SGTA SGTB SH2D4A SH3BP5L SH3GL1 SH3PXD2B SH3RF2 SH3RF3 SHC1 SHMT2 SLC12A2 SLC25A51 SLC30A10 SLC35F2 SLC35F6 SLC38A12 SLC38A7 SLC39A1 SLC3A2 SLC41A2 SLC44A1 SLC4A4 SLC66A2 SLC6A7 SLC7A5 SLFN13 SLITRK6 SMIM14 SND1 SNRPB SNTB1 SNX9 SOCS1 SOD2 SOD3 SPDYE6 SPINDOC SPOPL SPRTN SPSB1 SRI SRM SRP68 SRP72 SRPX2 SSH3 SSPN ST3GAL1 ST3GAL2 ST6GALNAC3 ST6GALNAC4 STARD8 STAT3 STEAP4 STIP1 STMN3 STOM STRAP STXBP6 SYT13 TBC1D16 TBL1XR1 TCP1 TDG TEF TENM3 TEX9 TFE3 TFPI TGFB3 TGFBI TGM2 THBD THBS1 THY1 TIE1 TIFA TIMP1 TLN1 TLN2 TLR2 TMED5 TMEM106B TMEM147 TMEM165 TMEM168 TMEM54 TMEM70 TNC TNFAIP1 TPSAB1 TRAK1 TRPC6 TRPM4 TSLIG3A TTC9 TTYH3 TUBA1B TUBB3 TUBB6 TWF2 TXNDC16 UBASH3B UBE2F UGT1A10 USB1 USP39 USP43 UTP3 UVSSA VAMP5 VAV3 VCAN VCP VIM VNN1 VWA5A WARS1 WBP1L XRRA1 YBX2 YKT6 YTHDF1 YWHAG ZBTB20 ZBTB44 ZBTB7C ZC2HC1C ZC3H6 ZCCHC17 ZDHHC13 ZDHHC2 ZNF281 ZNF440 ZNF774 ZRANB2 ZSWIM8 ZYX
